Paper: PMC5979837
Gene lists read by software from the paper's tables and supplementary files (Rummagene). Names were converted to human gene symbols, whatever the organism studied; row order is not kept.

Column: ijmm-42-01-0193.nxml--Gene
Caption: expression was calculated as 2−ΔΔCt. The primers used in the study were showed in **Table II**  Sequences of primers used for RT-qPCR analysisGAPDHMARCKSIL-1β GIL-18IL-2IL-4IL-12TNF-αIFN-γ
Genes (5): IL4, GAPDH, IL18, IL2, MARCKS
